Paper: PMC10634788
Source: Rummagene, which extracts columns of genes from supplementary tables. Genes are given as human symbols even where the study used another organism, and not in the table's order.

Column: media-8.xlsx-Human-Gene
Caption: for immune cell composition, we identified 143 genes associated with parasitemia (Supplemental Figure 4B, **Supplemental Table 6**)
Genes (125): CAMP, IFI44L, ISG15, ANKH, OAS1, ATP9A, CKAP4, TNFSF10, ETV7, HFE, GATA1, AVIL, EIF2AK2, IFIT5, RILP, DHX58, VEGFA, CPNE2, GPR84, SLCO4C1, CDKN1C, NLRP6, PARP12, AGRN, SPECC1, SLFN5, IFIT3, ZNF703, JUP, TNNT1, MAP1LC3A, EXOSC4, TLR7, PNPT1, METTL5, DDX60, IRF7, NAIP, FAM20C, NEURL1, IFIT2, MRC2, LY6E, LMNA, SPATC1, RASA4, AOC3, THBS1, VNN1, IFI6, HERC5, CYP27A1, DDIT4, GADD45A, HERC6, TENT5A, APMAP, SEPTIN4, RIGI, RSBN1L, MS4A7, TOR1B, ALOX5AP, ADAM9, MYO7B, EXOC3L1, CXCL10, SMIM1, CD300H, POLR2J3, BPI, PFKFB3, PNPLA1, OAS2, FKBP4, LGALS2, UPK3BL2, IVNS1ABP, LTF, LYSMD2, TCN1, HSPA1A, RUNDC3A, ACAD9, HIP1, HSPH1, RABGEF1, HES4, GPBAR1, CD177, CIMAP1B, B3GNT8, XAF1, CLEC4D, PGLYRP1, MAFF, MMP9, IFI44, PFKFB2, AOC2, RTP4, IL15, GRAPL, RALGDS, RSAD2, CHI3L1, CMPK2, OAT, TMEM86B, IFIT1, SPATS2L, PDE4D, ZCCHC2, OASL, SRGAP2C, SRGAP2B, IFI27, TAGLN, OAS3, TIMM10, MX1, PLIN2, MMP8, AIM2, CCDC146
